Paper: PMC8458670
Source: Rummagene, which extracts columns of genes from supplementary tables. Genes are given as human symbols even where the study used another organism, and not in the table's order.

Column: main.nxml--Methyltransferase
Caption: was evaluated against a larger panel of lysine, arginine, DNA, and RNA MTases ( **Table 2**)  Selectivity of SS148 and DS0464PRMT1PRMT3PRMT4PRMT5PRMT6PRMT7PRMT8PRMT9DOT1LDNMT1DNMT3A/3LDNMT3B/3LMETTL3-METTL14SETD3BCDIN3DNsp14
Genes (12): BCDIN3D, CARM1, DNMT1, DOT1L, PRMT1, PRMT3, PRMT5, PRMT6, PRMT7, PRMT8, PRMT9, SETD3
